Paper: PMC8238042
Source: Rummagene, which extracts columns of genes from supplementary tables. Genes are given as human symbols even where the study used another organism, and not in the table's order.

Column: fcimb-11-679571.nxml--Coding_genes
Caption: total peak area (Gao et al., 2019; Zhang et al., 2020). As shown in **Table 1**  PRM validation of the proteomicsM28ΔtatA_24h/M28_24hCD40ISG15IFIH1USP18TRAF1IFI202ACOD1PTGS2SQSTM1IFIT3SLC15A3IRGM1SPP1ZBP1LGALS9
Genes (14): ISG15, IFIH1, IFIT3, ZBP1, LGALS9, SPP1, SQSTM1, TRAF1, PTGS2, ACOD1, IRGM, CD40, USP18, SLC15A3
